Paper: PMC9798568
Source: Rummagene, which extracts columns of genes from supplementary tables. Genes are given as human symbols even where the study used another organism, and not in the table's order.

Column: 10020_2022_576_MOESM5_ESM.docx-4-Antibody
Caption: The study protocol was approved by Xiangya Hospital Ethics Committee (Proof Number: 20160303**5**)  Additional file 5: Table S1. The characteristics of patients with CaOx stones and patients with renal cancers. Table S2. ShRNA sequences designed for silencing OCT4 BMP2 and OLMALINC. Table S3 Primer sequences designed for qRT-PCR. Table S4. Primer sequences designed for 5’ and 3’ RACE of OLMALINC. Table S5. The details of primary antibodies used in immunoblotting (IB). Table S6. Primer sequences designed for CHIP-qPCR. Table S7. Primer sequences designed for bisulfite sequencing PCR (BSP) of BMP2 promoter. Table S8. The predicted sites in BMP2 or SMAD4 promoter which OCT4 binds to. Table S9. The intersection of OCT4 binding lncRNAs identified by RIP-Seq and upregulated lncRNAs identified by RNA profiling. Table S10. The full length of OLMALINC identified by 5’ and 3’ RACE in the current study and the transcript variant deposited in the NCBI database
Genes (5): BGLAP, BMP2, GAPDH, POU5F1, RUNX2
